Gene lists read by software from the paper's tables and supplementary files (Rummagene). Names were converted to human gene symbols, whatever the organism studied; row order is not kept.

Genes (2240): TPT1, RAB11A, CNIH4, IFITM2, RAB5B, ARF1, SVIP, IDS, ANO6, SSR2, DOCK10, NRGN, RTN2, RAB13, GDE1, CD160, UTP6, GLIPR1, OCIAD2, SMAD2, ALOX12, CXXC1, FMNL1, MSRB3, RPL18A, HSPA5, MRPS7, ACCS, RAP1B, TLE5, DHX30, IARS1, NUP42, RPAIN, SPARC, MTURN, SERBP1, ZRSR2, NFKB1, LEPROTL1, ZFAND5, QARS1, UNC13D, GUCY1B1, IARS2, HOMER2, PTTG1IP, SUPT16H, GPSM3, SEC11C, EZR, CARS2, CHD6, ATP9A, NSA2, NUDCD2, DAPP1, PBDC1, KLRC1, MYOM1, CETP, ZAP70, MAP3K8, DCUN1D1, GOLGA7, SNAP29, DROSHA, ATF4, YWHAH, UBE4A, DPY19L1, CDK5RAP2, TPP1, ALOX5AP, PIK3IP1, CHMP1A, C1orf198, PGK1, LIPH, FKBP2, NDUFB1, HNRNPA1, SMC5, EMC7, BIN1, CRYL1, VAMP4, SETD5, RPL9, SOS2, EHD3, TSPAN3, MTHFD2L, DRAM2, TNPO1, NKAP, MMD, ZC3H13, SLC25A6, FOS, SRP9, SEC24B, SKAP1, DPY30, CD59, EXOSC1, TRAPPC3L, TMA7B, ZCCHC7, HDDC2, HEATR1, PRAM1, AAMP, TEX9, MATR3, PTP4A1, PLIN3, SERPINA1, DOCK11, COX7C, MPL, NAGK, ARL15, SLC40A1, SLC35D2, UGP2, SCOC, RPL13A, S100A6, LTBP1, MBNL1, ERAP1, SYPL1, CEP85L, TUBA4A, MYH9, EIF4G2, TPM2, CD63, ADD3, MRPS5, ADA2, UBR1, MCUB, ABCA5, CCDC69, RSPRY1, NAP1L1, RABAC1, STT3B, PTPA, RBM5, TRAF3IP3, M1AP, PLCB2, PARVG, SMARCC1, PHACTR2, SCN1B, EIF3D, ZYX, CCNDBP1, HSP90AB1, HSH2D, TRAPPC8, DDX10, LYAR, AZIN1, CRLF3, PRDX1, SNX1, RSRP1, NPM1, UXS1, RPA3, CENATAC, POC5, POP5, ATP6AP2, RPL35A, DOCK8, ORAI2, PRUNE2, SH3BGRL, CLPX, ARL2, DNAJB6, RPF1, HACD4, DRG2, SMARCA2, FYN, POC1B, GSTO1, SUSD1, ARPC5, EIF3F, FCRL6, ANTXR2, REXO2, ATP5MJ, EPRS1, QRICH1, DNAJC10, ACAP1, BSDC1, NDE1, SDCBP, UIMC1, STMP1, TMEM43, RPLP2, SOAT1, ECM1, TBC1D4, ELK3, ACER3, RAB4A, CYP20A1, TAF1D, TNKS2, PRPF38A, SEC11A, MFNG, MDN1, ACRBP, NBPF3, CDK7, AP3D1, AQP10, LYPLA1, LYST, ERP29, PTPN12, RICTOR, GMPR, TMEM50B, AP1M2, MAP2K3, PRPF6, FRG1, RTF1, DHRS3, TFIP11, AMN1, ITGB7, APRT, TMED3, UTRN, TBPL1, HNRNPDL, SELENOT, PARVB, SF3B1, MEI1, ZSWIM7, LARP7, ARPC1B, FBXO38, NRDC, SLC25A38, HSPA8, TMCO1, CD48, PNKD, DEDD, PGD, STK17B, TADA3, SWI5, PDCL3, CNPY3, BDP1, IRF3, CORO1A, NPRL2, ITSN2, MMRN1, BBOF1, SCP2, RPL7A, ITPA, AFF4, STOM, FCMR, ADGRG1, SEPTIN7, DHCR7, FLNA, BECN1, ANKRD44, ATP1A1, OST4, PGGHG, MTHFD1, CLK4, ITM2B, HSD17B12, ANKRD36C, SERPINI1, RNF24, PTPRA, JAML, RALGPS2, PRKAR1B, ITGA2B, HERPUD1, GNL3L, PIP4K2A, PPM1A, EXOSC8, PRDX4, ACOT7, MPHOSPH8, PYGB, RTN3, TRIM58, PPP1R14A, GZMH, SYTL3, H2AC6, LTV1, KMT2A, MEIS1, GBP2, BUD23, KLRF1, PHAX, TRPV2, TRAPPC9, LDHB, RASSF4, SNCA, STAT4, MISP3, P2RX1, RIF1, GPN1, TUFM, SMARCB1, HYAL3, CD27, SBDS, IL2RG, LSM7, SAAL1, LAMTOR1, HOPX, PPP2R2A, TUBB2A, RPS26, COPZ1, SHKBP1, NXF1, RPL6, SPX, SAT2, YPEL5, BEST3, WIPF1, RPS3A, WDR75, VDR, RBM10, USP33, HTATIP2, VAMP3, MRPL20, ARID3B, PILRA, CARD16, VDAC2, TXNL4B, MARS1, RPS18, MYO1F, DPEP2, ATP5MC1, ARNT, RPL10A, CNOT8, TPM3, DDX56, GET1, ANKRD13D, HIGD1A, KIF3C, PLAAT4, ARID5B, USE1, CHD1L, SPOCD1, MFSD2B, MRPL22, PRP4K, CORO1C, LEF1, ASAH1, HBQ1, RNF19A, ANAPC5, FAF1, HSP90AA1, CNN1, UBE2R2, RAB11B, NUP153, CCDC186, MAPK1IP1L, RPL4, EIF4G1, PIM2, ESAM, UBL4A, MAP4K2, DDX46, PNN, SLIRP, PSMC6, ASH1L, THRAP3, MKRN1, ERGIC2, KDM5A, CFAP161, ARG2, EIF2AK4, PTGS1, PPFIA1, ISG20, HDGF, HECTD1, PCMT1, DHX16, AUP1, RIGI, MRPL55, CARD8, PABPC4, PPIL4, CAPZA2, WDR1, EIF4G3, PTK2, PTPN2, MRPL11, CD163, MTDH, PAK1IP1, GADD45A, TBC1D20, ACER2, CCDC88A, TRAPPC1, PTPN4, VPS37A, MED10, HDAC3, MBNL3, DPCD, GIMAP5, NKTR, SASH3, TUBA1B, ICAM2, CYB5R4, LBR, KRI1, ACTR10, COMMD1, GATA1, RPL7L1, RPS28, SRI, CCT7, FARS2, SART1, SAMD3, NUP210, SEC14L1, CDK5RAP3, STAB1, ANKRD17, CR1L, CDK5RAP1, LDAF1, DUT, BRD8, PACSIN2, MYO3B, GGTA1, GASK1A, TMEM204, DNAJC19, TFAM, RPL37, COP1, SLFN5, PLOD2, CD79A, STIM1, CSNK1A1, WDR46, SMC1A, CLNS1A, KLF6, KLRD1, SRSF6, UBAP1, RPL36AL, TRIQK, CERS2, FCN1, ABHD5, IL32, SRPK2, CDC42SE2, HPS1, H3-3B, LRPPRC, MAP1LC3B, PLXDC2, SRSF2, USP15, ARHGAP18, GPX1, PNISR, AGGF1, VPS8, MRPL1, CTTN, MMS19, SRGN, LEO1, ATG9A, EIF5B, APLP2, BCAP31, BAD, TSPAN9, U2AF1, RHOH, DDX24, DDX21, CASP4, BIN2, G3BP2, MCUR1, DOK2, ZFC3H1, FNBP4, MAP3K1, GCC2, TNS3, ARMCX6, MLH3, CAMK4, PADI4, STMN1, HBG2, CRAT, AP2B1, RBL2, GBP5, ATP6V0A1, QTMAN, YIPF3, CFAP36, SHPRH, RUFY1, PRPF40A, ARAF, TMEM258, TBCB, CLIC3, ARPP19, LCN2, DDX5, PTP4A2, GNAO1, TOR1AIP1, FAM162A, YIF1B, EEA1, SMCHD1, SYNCRIP, TTC14, NSMCE4A, HSPD1, RPS27, IPO11, ELP2, TOMM7, NKG7, CUTC, HK3, AP1G2, MYO15B, PTPN18, NDUFS3, GOLGA4, NAA16, NPL, IWS1, SLC4A1AP, CD55, INO80D, USP16, EHD1, PHKB, NUCB1, PARP1, CMC2, VPS13C, LMNA, MED16, KATNAL1, SAMM50, CTSS, SAMD9L, VPS13D, THOC1, FXYD3, FOXP1, PATJ, SEC23A, LY9, MARCHF2, TAX1BP1, LTB, EIF3A, CPSF1, SUN1, MPPE1, INTS10, POLR2E, CD86, LUC7L3, ARLN, MORF4L2, UCP2, AKAP9, XPC, ERGIC3, RPS13, JMJD1C, BNIP3L, TM9SF3, RPL21, GNAS, RPL32, ETFB, SP140L, CTSH, NFATC3, TBC1D13, CCND3, CMPK1, RPL28, HTATSF1, NIPBL, ATP6V1G1, SP140, VAPB, APOBEC3G, MYL12A, TMSB10, NHP2, RPL23A, DHX15, REV1, APMAP, TUBB1, SEMA4D, ASNSD1, IMP4, DKC1, PSAP, PPBP, OSTC, RPL19, NDUFAF3, SIRT2, PTPRC, DNAJC4, CENPC, STK40, KRR1, CEP57L1, ATP5F1E, MKNK1, SRSF3, ABCD4, EMG1, SLC25A3, NEDD9, CD36, C21orf58, TNFSF4, OSTF1, PWP1, ENO2, LAPTM4B, RPL27A, MYL9, BOD1L1, PYGL, TDG, FHL2, STON2, ANKRD36B, CMBL, AOAH, AGPAT1, RBX1, BEX3, LMBRD1, UBE2D3, TPM1, PPDPF, KCNMB1, RPUSD3, BUB3, SLC25A36, NOB1, RORA, PRDX5, ZZZ3, SSR4, SLC11A1, RPL34, SRP72, MARF1, CSF3R, DNAJC17, SREK1, SELP, TMEM179B, ARMCX3, MAST4, BLTP1, CHLSN, RSL1D1, PRPF31, CDC42, TRIM33, EIF1, PPIB, NDUFB2, TRIM13, RPL7, SETDB2, ITPRIPL2, IFI16, PCSK6, WDR26, PCYT1B, UBXN2A, PKM, PPP1R10, ITGB2, CD44, MON2, CLEC2D, LIG1, DSTN, VAPA, VAMP7, COX6B1, RBM17, SRPRA, CALU, TMX1, RPL29, NUP133, GP6, NFE2, ARID4A, FMO5, SLC38A12, MTMR12, BRD2, XAF1, MYL12B, STK10, CTNS, RGS18, SELENOH, ZDHHC12, PHF21A, ITGB1, MAN2A2, CA1, PFDN2, CNOT2, RELCH, SERINC3, PNPT1, GABARAPL2, NSMAF, PSMB4, PCGF5, TOP2B, LILRB1, FUS, LOXL3, CCDC66, ARB2A, RANBP2, SMARCC2, OSBP2, ODF2L, CYLD, HLA-F, CWF19L2, INTS3, FTH1, KHDRBS1, ATP2B1, MSN, NDRG3, LYPLAL1, MARCHF6, DNAJC13, LY6G6F, RGS2, SORD, SMC6, ITGAL, ANP32E, SH2D2A, UBE2L3, PDK3, DMTF1, AP2M1, VAMP8, SELENOK, ATP5MG, EIF3H, CBLB, SNRPG, SLC50A1, EEF1B2, CSF1R, TSPYL2, ATP6V1A, NAE1, HBE1, ARAP2, CTSA, CEP350, TSPAN13, VPS11, ABCF1, METTL5, LRRFIP2, EIF3E, ENKUR, DDX18, KIAA0513, PLEKHO1, HPF1, ZCCHC17, SERPINB6, TSG101, RSRC2, HSBP1, NPRL3, NDUFA12, GK, UBTF, FXYD5, ADAM28, RB1CC1, POLR2G, ATRX, RPL3, SGK1, PPP6R1, STX1A, TAGLN2, SMOX, HSPA9, AK3, NCOA7, TCIRG1, INSIG1, VIM, VCP, EEF1A1, CLN8, LSMEM1, SEPTIN11, CYTH1, NRBP1, CCDC141, RAB32, CRNKL1, IVD, SMARCA4, HMGN3, CEP20, EED, BABAM2, GNG11, GPR108, SLC66A3, DDX60, SF3A3, PSMA3, MOB1A, PDLIM5, RPS11, KIAA1191, SPAG7, PSMB8, PGAM1, ID2, SQSTM1, NIPSNAP3A, TMSB15A, DIS3, ANKRD11, ST6GAL1, PGRMC1, RBM18, SUCLG1, NOSIP, ENTPD5, AIG1, KDM4C, SORL1, SAT1, TAGAP, TTC33, ZNFX1, XK, TMBIM6, PPWD1, COX5B, DICER1, DNTTIP2, RACK1, EWSR1, SLC6A6, PA2G4, CHD2, NDUFA1, MEPCE, PTPN6, CD19, VPS26C, DNAJB12, AIMP1, PBLD, ALDH9A1, PDIA4, AFAP1L2, ENO1, MS4A6A, TUBB, CGRRF1, L3MBTL1, CPLANE1, BAZ2B, MFAP1, HMGB2, RPS24, CST3, TARDBP, RGS6, TTC3, IBTK, DNAJB11, RPLP0, SGF29, SRSF11, SYNGR2, ME1, RPS20, USP7, BIN3, TMEM140, PAIP2, CREBBP, TRPM7, CERT1, TANGO2, SPG11, RPS4X, ILF2, DENND5A, PNP, EGFL7, MPST, MRPL52, RHOA, TTC7B, RPL24, UFD1, ABLIM3, MBOAT2, ABCC5, PPP4R3A, FAM32A, NAXE, ZBTB16, NEK4, IL10RA, GRK2, CIB1, EEF1D, RESF1, SMS, CCDC12, TBC1D9B, SMAP2, ARHGAP15, FYB1, SLC22A23, ZCRB1, AMFR, PPIG, CAVIN2, RPSA, MPHOSPH10, RPS19, PRKDC, SNRPD3, SNRPD2, SPINT2, CREM, DBI, CXCL5, NOP56, ARPC1A, TCERG1, BCLAF1, MTFR1L, MFF, LRPAP1, DEFA3, TMEM219, MAOB, NAPA, IL27RA, ATP6V1E1, SKP1, PDIA3, OGT, ECE1, SEC63, PRUNE1, PHB2, STING1, PBXIP1, GRB14, C15orf40, GTF2A2, BRK1, EIF3L, WBP2, UPF3B, XPNPEP1, TTN, R3HDM4, TMBIM1, SFXN3, CSTPP1, PPIH, RPL39, ATP6V0E1, SFPQ, DHX36, CDKL1, PHIP, PLA2G12A, CETN2, APEH, MAP1A, TIAL1, SUMO3, SIAE, PRKACB, PARK7, DCTN2, RAB37, DGLUCY, DGKA, SEPTIN4, PPT1, SNX6, FSTL1, RSU1, R3HCC1, RNH1, ATP5MC2, RAB8A, VPS28, SSBP2, GPAA1, SERPING1, MPP1, LIPA, GLRX, UBLCP1, LIMD2, CTSW, AKIP1, FHL1, RFXANK, OR2B6, TST, TMEM50A, CCNL1, CAND1, PTMA, UBC, DCAF6, HK1, MADD, PSMD2, SP2, FIP1L1, RPS15A, DDX17, TSC22D3, ADK, NDUFV1, LUC7L2, ELP5, IFITM3, THBS1, KIFAP3, MPIG6B, CEP44, NPC2, ANO2, U2SURP, MINK1, IGSF6, ALDOA, RHOT2, SIGIRR, CMTM5, PPP1R18, CIAO2A, SECISBP2, ATP6AP1, GPI, NID1, GRTP1, ZDHHC4, MSANTD3, PLP2, DCAKD, CALCOCO1, PCF11, CLU, WIPI1, NOL4L, PDE2A, PLEKHB2, TMEM154, HPSE, IQGAP1, ZNF638, LIMS1, PMPCB, PUM1, BLOC1S6, CCT6A, PFN1, BRD4, RABEP1, HEATR5B, CDS2, EIF5, SRRM2, SNX14, ZNF438, CPNE5, RBM39, BMP6, KIN, RPL8, TRAPPC4, NACA, GUK1, KIF22, CYC1, TKFC, N4BP2L1, LUC7L, ACSBG1, RCOR3, NOL8, CMC1, CWC15, PDGFC, RASA3, NPEPPS, NR3C1, KPNB1, SEC61B, FAF2, SHOC2, COMT, PDLIM7, PAXX, MBD5, GGA1, RHOBTB3, PUM3, PFKL, PROS1, POLR2B, FASTKD4, GIGYF2, DRC8, GSTM4, SH2D3C, ARMC8, DMAP1, RILPL1, EML4, STX4, GP9, VDAC3, SSBP1, PALS2, UBA2, NAT10, BSG, PCM1, SZRD1, ADIPOR1, RPS16, CEP152, RABGAP1L, GTF3C6, GDI1, PIBF1, PPP1R2, GIMAP7, RPS3, ISCU, ODR4, AP3S1, TMEM167A, CPED1, IRF1, BCAP29, ERAP2, INTS11, CUX1, RNPS1, PRKD2, BST2, MGST3, ETFRF1, SKIC8, MEA1, MAD1L1, CDKN1A, SERF2, CD84, MIA3, GTF2F1, LAPTM4A, BLTP3A, CALM3, CLEC2B, H2BC4, TSPAN2, HIBCH, SERPINB1, NDUFA5, HIPK2, HLA-DMB, HSPA14, ASCC3, ISCA1, USP25, GZMA, METTL22, NUCLEOLIN, YWHAQ, TEP1, NSMCE1, MRPL37, PDCD5, FBXO7, USP39, ANXA7, DIAPH2, CHMP6, AP2S1, CAV2, CCT4, BAZ2A, TYROBP, AKTIP, INPP5D, FNBP1, KIF13B, GSTM2, TPST2, CNTRL, DYNLT3, RPS7, RAB10, SYNE2, RPL18, TRRAP, CD99, ATOX1, MCEMP1, CALR, ZNF106, IDH3B, LSM5, RFC1, CCNG1, HNRNPM, ATXN2L, MBD4, CYCS, NSUN2, SREK1IP1, SAFB2, BTF3L4, CWC27, LGALS12, SUMO2, RHOC, EMP3, MRPL39, ANKRD28, OSGEP, GOLT1B, RNF11, RBM26, MAPRE1, NUDT21, BARD1, GNPTAB, HSPH1, CWC22, CALM1, GTF2F2, ATP11A, SRP14, EXOSC9, TMEM208, UBB, ITK, UQCR10, SNRPE, MTERF4, NDUFB11, VCF2, GLUD1, RGS10, ACTB, FABP4, MED4, HNRNPD, RPL14, ALG5, SERPINB9, TOMM22, HERC4, MICAL1, TOM1L1, ARRB1, NT5M, PF4V1, RPS6, HAX1, COPS3, PDE5A, ACCSL, CRBN, SUSD3, MIIP, ITM2A, GTF2H5, FCHSD2, MYDGF, RPL22, PCP2, TNFSF13B, WASHC3, CAP1, CYTH4, EIF3K, L3MBTL3, RPS2, NAPG, MRPL9, PRPF39, NADSYN1, SNX29, RAP1GDS1, NAAA, RPS9, SRRM1, PRELID2, ANKZF1, CFP, CAPN11, CD300A, TCTN3, NELL2, EZH1, UQCRH, PPIA, HMG20B, FAM177A1, HSPA4, CCNY, PSTPIP2, STT3A, EPB41, PTCRA, CLMN, NIPSNAP3B, CD3E, CFL1, SEPTIN2, GOSR1, NAA50, XPO6, C6orf62, DAP, MRPS15, ROCK1, EIF3M, SNRPB2, RPAP2, HARS2, OXNAD1, G6PD, TPR, PDCD11, XRN2, ABCF3, TBC1D10C, TAF1, TALDO1, NCOR1, CYB5R3, GPX4, SELPLG, MOB1B, MTMR2, AGO1, BROX, BPTF, DRG1, ASB8, PSMA5, CD2, UBE3A, CTC1, ACIN1, YWHAZ, CGGBP1, PSIP1, FAU, B4GALT3, CARD19, PPP1R21, PRMT2, ICAM3, DTNBP1, UBE2J1, UQCRC2, BAP1, CSDE1, ZC3HAV1L, ARHGAP30, DGKG, XAB2, SAFB, ATP6V1F, CAPZB, ACTN1, HEXB, NQO2, MRPL24, FBL, C11orf58, ARHGDIB, SUGT1, RPS23, ZRANB2, AGO2, HCLS1, PHKG2, FARSB, TENT5C, TUBG2, BCCIP, DDOST, EGF, B2M, DCTN4, CRELD1, SELENOW, LAMP2, KCTD20, ADAM9, GSN, IPO5, PEAR1, CLK1, CD79B, H2BC11, GCN1, STXBP2, SNAP23, INPP5B, GRAP2, WAS, CD3G, STAT6, RPN1, MNAT1, NUP205, MICOS13, TGOLN2, FAXDC2, SLC10A3, RPS14, ITGA4, RSPH1, DSE, TMEM164, PRKAR2B, ZFAND6, PHF6, DDX1, NOL11, TUT7, GNG2, CCDC174, SPEN, LMLN, CENPT, STARD3NL, SCAPER, SAP30BP, MITD1, MCM7, GNLY, MCM2, OTUD5, PARP8, SLC25A30, IL7R, SCYL2, FCER2, SIVA1, LRP10, BAG6, DENND2D, NUTF2, MTO1, MYCBP2, NTAN1, SSX2IP, IFNGR1, SPIDR, PCMTD1, MYEOV, TBXAS1, C12orf57, PLAAT1, RPL38, NDFIP1, FTSJ3, ARHGAP26, MYL6, ATP11C, LSM2, USP3, CYBA, ARPC2, FECH, NLRC5, GON4L, RNMT, HLA-A, PIP4P2, FLII, ATP5MC3, POLR2F, MFSD1, MLC1, TSC22D1, BCAS2, BRWD1, FUT8, SUPT20H, SRSF7, CNBP, FKBP11, THADA, PDIA6, RBBP4, ABI2, PTPN22, THOC6, PLTP, PLAC8, FCGR3A, TLN1, MAP1B, ASNS, FKBP1A, SF3B2, GLOD4, SPTAN1, COPA, ELOVL7, GSTM3, SNRPB, CD82, TMEM131, TGFB1I1, NOAZFP, RPS5, EMCN, CRLS1, WDR13, TUBB4B, LSP1, ADI1, MRPL21, EXOSC10, TOPBP1, XRCC5, SYNE1, SSRP1, FAM133B, UVRAG, STX8, MED23, FCGRT, HBD, NELFCD, SPTLC1, RAB31, CLEC12A, ZNF185, ZC3H15, NOP58, SFSWAP, VPS26A, TBC1D23, CAPN2, ABTB1, CCDC57, TIMP1, NINJ1, KLRB1, RAB6A, OAZ1, THEM5, DCLRE1C, CYB5D2, SNX3, SPDYC, MYO1G, SNRNP27, GPATCH4, PEX3, RPL36, FAH, F8, SEM1, DYNLRB1, LMAN1, RNPC3, TRIP11, ATP5PF, GLA, SLC44A2, EEF2, DERA, H2BC12, IL16, PRKAR1A, HVCN1, IP6K2, MAN1A2, UQCRB, ZNF778, COMMD7, PEF1, PHB1, MTOR, EPS15L1, PRPF3, MDM4, TMX3, NGDN, EIF2AK1, EIF3G, CAPN1, CDC37, BTAF1, ANKRA2, THYN1, RPL27, SSB, HCFC1R1, VIRMA, HINT1, PHF3, RPLP1, TRAF7, RPL37A, AGBL5, FSAF1, PKIG, RPL31, ANKRD36, HLA-DRB1, F2R, SMARCAD1, UBR5, MAPRE2, YLPM1, AKAP13, RNASET2, TRAM1, H3-3A, MAGED2, TRMT13, RPL5, CMIP, RPL35, CDC42SE1, LRP1, IK, LARS1, PIGK, CYB5R1, CAMTA1, ERC1, NNT, RPL30, CD74, LAIR1, RPL13, TDP2, USP8, FUNDC2, GLUL, EIF2A, SMARCA5, TOMM20, WASF1, GET3, NDUFS4, RAB6B, PTPRN, ABHD4, TMEM131L, UBQLN1, EIF4B, STAU2, ATP6V0D1, CRYM, RHAG, MCM6, SEPTIN6, RAD23A, VEPH1, TTLL7, ARHGEF1, STAT3, SIDT2, TPGS2, EBNA1BP2, TPM4, MSL3, HSP90B1, HADH, SLC9A9, CDC25B, RFC4, HNRNPA3, REST, SLU7, DHX29, APBB1IP, CEP290, RPS21, TSTD1, FANCA, TRIM28, TUT4, NT5C2, TBC1D15, EBP, SH3BGRL2, TTC17, DDX39A, RBPMS2, NENF, SH2D1B, RPS8, VPS36, MTRF1L, CCT5, COXFA4, PLA2G4C, AAAS, HM13, TXNL1, ABCC4, PAN2, SELENOS, KTN1, RAB7A, AIP, PTGES3, NLRP1, UFL1, RPS27A, TNRC6B, APOBEC3C, ARL6IP5, C1GALT1, SNRPF, LRP12, CD69, AKIRIN2, ANXA6, MORF4L1, CUTA, UBXN1, ATP6V1B2, HUWE1, FOSL1, SMPD1, ACP1, COMMD6, SLC17A5, GAPDH, LTN1, RPS25, CANX, UNC45A, FCRL3, SGMS1, CCR7, FCER1G, ARF5, RAB28, MRPS9, NASP, FRMD3, RPL12, MITF, UQCRC1, TMEM106C, NFKBIA, TXN, DYNC1H1, KANSL2, SNRPD1, HELQ, LGALS3BP, NME4, GZMB, DUSP6, ADGRE5, UBE3B, SP110, TIA1, NCKAP1L, NPTN, RBM28, DCXR, MAP4K1, TRAT1, HBG1, MLXIP, CD53, PCTP, PFDN4, MTF2, PRPF38B, DAB2, ANXA3, VCL, TEX264, IFRD1, TNFSF10, MOB2, EFHC2, SRRT, AP3B1, IFI27L1, PSMD6, RBM6, TTC39B, CUL2, WDFY4, INF2, CPQ, SYMPK, CCNL2, CD226, LDLRAP1, DAP3, ACTG1, LYRM1, RASA2, WDR70, ETFA, DBNL, SMTN, COTL1, DENR, MS4A1, NUP107, FGR, HSDL1, GFM1, C1orf162, ITFG1, PF4, CASP6, LEPROT, TMED4, FKBP8, BIRC3, QSOX1, ARHGAP6, DDX27, CEBPZ, RAC1, HLA-DMA, BRD7, SKAP2, G3BP1, KLHDC8B, ESYT1, CTNNAL1, MFAP3L, VIL1, PTPRE, ILF3, MYLK, TMEM147, TMEM40, RPL22L1, MRPS23, LSM1, TCEAL9, CPVL, PHTF2, RDH11, SRSF5, N4BP2L2, UBE2B, TXK, DAZAP2, HMGB1, PRTFDC1, CDC40, LCK, FASTKD2, STX7, INIP, MRPS18B, NBDY, NSD3, CHD8, ATM, SNRPA1, TLR5, SON, NUP214, TMEM230, ZDHHC6, TM4SF1, NCKIPSD, LGMN, METTL17, CLK3, CDC5L, UBAC2, TMF1, GTPBP4, ADSL, TMEM11, MIF4GD, PSTPIP1, ZNF367, DENND1C, TMSB4X, CASP8AP2, IMPDH2, LILRB2, ATP5IF1, CHD1, RPL23, ATP2C1, MICU1, ARHGAP9, SELL, HNRNPU, NT5C3A, ATIC, CST7, DMTN, ATP5ME, ARF4, CHMP5, VPS13B, EIF2B2, DMAC2L, TOLLIP, PCNP, NDUFAB1, EIF1B, PSME2, APP, FCER1A, PFKM, ATR, STRAP, RRAS, TCTA, MCM3, EIF2B3, PRDX2, TMEM91, MRPL13, RPS12, LMAN2, LGALS8, JAM3, UNC50, ADCY3, AKR7A2, TYK2, CTNNA1, ELP1, FERMT3, BLTP2, UBL5, PKN1, RHEB, LSM8, PYHIN1, MORC1, ARID4B, ANK1, SSH2, ARSA, PREX1, PDCD10, EIF3B, YWHAE, ANXA1, DPP4, PRKCB, RPS15, RNF6, ESF1, NOC3L, SYF2, ZFAND2B, GLG1, RBMX, LGALSL, EIF4E2, CLIC4, ERCC3, AP1S2, RALY, CALD1, GIMAP4, TCF7, MLLT3, CLEC1B, MMP1, S100A4, IVNS1ABP, TFPI, IFNAR1, ERMARD, RAB1B, VCAN, HLA-DRA, EXOC1, SH3BGRL3, PDLIM1, PPM1N, MAP3K7CL, LXN, PPA1, MPC2, CTDSPL, PRKAB2, UPF3A, CD4, IFI27, CFLAR, ABCC3, TRAPPC2L, C12orf76, IFI27L2, IQCB1, SLC20A1, AP1B1, HLA-E, CEP95, ZER1, TMC6, RANBP1, FCGR2A, MGAT4A, ARGLU1, BRIX1, TUBB6, TPI1, GNL2, DDX55, XPA, CALM2, NUP88, RAB29, GSTM5, RPS29, SH3GLB1, MEAF6, RNF213, ARHGEF12, RPL10, SLA2, PKHD1L1, KANSL3, TARS2, ADA, GPR137, RPL11, ANKRD26, LSM6, VWA5A, NCAPD2, HSPE1, NOP53, ATG16L2, NIFK, FUBP1, CYB5B, BBLN, BEND2, TREML1, CASP8, SNRNP200, KATNB1, GNL3, MYO9A, MCTS1, CYTIP, PSMB10, HLA-B, LY6E, LANCL3, EXOSC4, PBRM1, TBCA, MGLL, F13A1, GFI1B, C12orf75, UBL7, NDUFA6, FBXW5, NUMA1, MINDY1, SLC38A1, NKIRAS2, CD151, MTPN, PFDN5, PRDX6, EIF2B4, ATP5MK, PCNT, KMT2E, TMOD3, EP300, SMG1, CREG1, RBM25, WDR7, PTCD3, CD3D, VNN1, ATP5F1A, NUP155, HMOX2, ZNF346, MTIF2, PTGIR, SH3TC2, TES, BIRC6, HOOK3, DYNLL1, LRRK2, SP100, RIOK3, KNTC1, WDR33, TRMT112, BCL2L1, RIT1, SMIM5, SIPA1, NFIB, LTAP1, EPC1, ABCB7, FTL, AKAP19, YTHDC1, GNB5, HSPB1
Column: mmc6.xlsx-NSCLC-Table_S5_related_to_Figure_2_-_Differentially_expressed_mRNAs_between_healthy_donor_platelets_and_TEPs_of_individual_tumor_types
Caption: BrCa, and HBC (Figures 2A, all p < 0.0001, Fisher’s exact test, and S2A; **Table S5**)  Table S5. Differentially Expressed mRNAs between Healthy Donor Platelets and TEPs of Individual Tumor Types, Related to Figure 2

Paper: PMC4644263 (part 1 of 12)
